Paper: PMC7041939
Gene lists read by software from the paper's tables and supplementary files (Rummagene). Names were converted to human gene symbols, whatever the organism studied; row order is not kept.

Column: oncotarget-11-727.nxml--Gene_Name
Caption: 4B. This analysis enriched a set of 6748 differentially expressed genes (p < 0.05, **Table 2**)  Top 25 differentially expressed genes associated with the highest MAGE-A3 expressing quartile in the CoMMpass iA9 releaseMAGEA6GABRA3LINC01518CSAG1MAGEA12PAGE5SSX1LINC01287DUXAP9CHRM3MAGEA1TEX41GABRG2XAGE5SLCO1A2CTAG2XAGE3BDKRB1PKHD1DDX53MAGEB2ADAMTS20CEACAM16CYCSP6
Genes (8): CHRM3, BDKRB1, GABRG2, PKHD1, ADAMTS20, SLCO1A2, CEACAM16, GABRA3
